Paper: PMC7570784
Source: Rummagene, which extracts columns of genes from supplementary tables. Genes are given as human symbols even where the study used another organism, and not in the table's order.

Column: Table_S2.xlsx-Tabelle1-Table_S2
Caption: Table_S2 – Supplemental material for Anti-leukemic effect of CDK9 inhibition in T-cell prolymphocytic leukemia  Click here for additional data file
Genes (614): A1BG ABCB1 ABCC9 ABHD15 ABHD16B ABHD17B ABHD4 ABHD5 ABI3 ACACB ACD ACSL5 ACTL10 ACTMAP ADD2 ADGRG1 ADHFE1 ADTRP AFAP1L2 AGAP2 AGFG2 AGMAT AIM2 AJM1 AKAP7 ALDOC ALOX5AP AMIGO2 AMN APBB1 APBB1IP APMAP APOBEC3C APOBEC3F APOBEC3G ARHGAP25 ARHGAP32 ARHGAP9 ARL6IP5 ARPC5 ASB2 ASCL2 ASF1A ATP6V0E1 ATP9A AZIN2 B3GALT4 B3GAT1 B4GAT1 BAHD1 BATF BBS12 BBS5 BCAS3 BCL2 BET1L BEX5 BIN1 BIN3 BMERB1 BORCS6 BRD3OS BTBD9 BTD BTN3A3 C11orf24 C11orf68 C12orf42 C12orf57 C19orf12 C19orf25 C1orf21 C6orf47 CACNA2D2 CACNB2 CALHM2 CAMK2N1 CASP4 CASS4 CASTOR1 CCDC107 CCDC141 CCDC157 CCDC71 CCL4 CCL5 CCNDBP1 CCR10 CCR2 CCR5 CCR8 CCR9 CD101 CD160 CD2 CD244 CD300A CD3D CD3E CD4 CD48 CD81 CD84 CDC14B CDHR1 CDKN1B CEP170B CES2 CFAP36 CGAS CHI3L2 CHMP7 CHN1 CHN2 CHPF2 CHST12 CHST7 CIDEB CLCN5 CLDN2 CLDND2 CLIC5 CLU CMC1 CNN3 CNOT12 CNTNAP1 COL5A1 COL5A3 CORO1A CPEB2 CPNE1 CPQ CREB3 CREBL2 CST7 CTLA4 CWF19L2 CX3CR1 CXCR5 CXCR6 CYB561D2 CYB5R1 CYP4F22 DAB2IP DAPK2 DBN1 DBNDD1 DBP DCP1B DENND2D DERL3 DGAT1 DGCR2 DHRS7 DKK3 DLEC1 DLG3 DMTN DNAJC1 DOK1 DOK2 DTD1 DTX1 DUSP16 DUSP28 DUSP7 DYNLT3 EDARADD EFHD2 EHD3 EIF4B ELAPOR1 ELP3 ENDOD1 EOMES EPHB4 EPHX2 EPOR ERMN ETNK2 EVC EVC2 EVI2A EVI2B F2R FAM110A FAM131B FAM89A FBXL15 FCMR FCRL3 FCRL6 FEZ1 FGFBP2 FGFRL1 FILIP1L FKBP14 FLOT2 FLT1 FLT4 FNDC9 FNIP1 FRMPD3 FXYD7 FYN GATA2 GBP2 GBP3 GBP4 GBP5 GDF11 GIMAP1 GIMAP1-GIMAP5 GIMAP2 GIMAP4 GIMAP5 GIMAP6 GIMAP7 GIMAP8 GLOD4 GNAO1 GNLY GOLGA6L9 GPR137B GPR157 GPR19 GRAMD1B GSTT1 GYG1 GZMB GZMH GZMK HABP4 HACD1 HCST HDAC11 HEMK1 HGSNAT HLA-B HLA-DOA HLA-F HOMER1 HOPX HOXC4 HPS6 HRH4 HS3ST3B1 HSD17B11 ICA1L IGF2R IGFLR1 IKBKE IKZF3 IL10RA IL12RB1 IL16 IL18BP IL18RAP IL24 INPP1 INTS5 IRAK2 IRF1 IRF2 IRF2BP1 ISCU ITGB7 ITM2A ITPRIPL1 JADE2 JMJD4 KBTBD3 KCNA6 KCND1 KCNMB4 KEAP1 KIAA0040 KIAA1671 KIF13B KIR3DL1 KLF2 KLHDC7B KLHL13 KLRC1 KLRC2 KLRD1 L2HGDH LAG3 LATS2 LBH LCA5L LDAF1 LENG1 LEPROTL1 LGR6 LIMA1 LIME1 LIN7B LINGO3 LIPE LMTK3 LOC728743 LONRF3 LRP10 LTBP4 LTK LY9 M6PR MAF MAN1A1 MAN1C1 MAN2B2 MAP3K1 MAP3K5 MBP MCMDC2 MDM4 MED11 MEI1 MEOX1 METTL23 MFHAS1 MGAT2 MICAL2 MIEF2 MINPP1 MKRN3 MMP28 MOB1B MOB3C MOCS1 MORN3 MPP2 MRFAP1L1 MSC MT1F MTCL2 MTLN MVB12B MYB NACC2 NEFH NHERF1 NIBAN1 NINJ2 NKG7 NME9 NOSIP NOXA1 NPC1 NPTXR NR3C2 NR6A1 NT5DC3 NTN4 NTNG2 NUAK1 NUB1 OCEL1 ODAD1 OGDH OPHN1 ORAI3 OSTF1 OSTM1 P2RY10 PAM PAOX PARD6B PBXIP1 PCBP4 PCDH1 PDCD1 PDE4A PDGFD PDIA5 PDLIM2 PEX16 PFKP PHC1 PHEX PHF23 PHLDB1 PHLDB2 PI16 PIGC PIK3IP1 PINX1 PITPNM1 PJA1 PLAAT4 PLCH2 PLEK PLEKHF1 PLEKHO2 PLPP1 PLXND1 PM20D1 POFUT4 POLR3G PPARGC1B PPP1R18 PRAG1 PRF1 PRR13 PRR5L PRSS23 PSEN2 PSKH1 PSMB10 PTBP2 PTGDR2 PTGR3 PTK2B PTPRCAP PTPRM PVRIG PXDN PYGO2 PYHIN1 RAB11FIP5 RAB27A RAB33A RAB5B RAB9A RAG1 RASA3 RASAL3 RASGEF1A RASSF7 RECK RECQL REX1BD RGS3 RGS9 RIGI RIMS3 RIPK3 ROGDI RPA2 RPL36AL RPS27 RPS27L RTL6 RTL8C S1PR4 S1PR5 SASH3 SCAMP2 SDC3 SDHAF1 SDHAF2 SELENOI SELENOM SELL SELPLG SEMA3G SEMA5A SERINC5 SERPINE2 SERPINF2 SESN3 SFRP5 SGCB SGSM1 SH2D1A SH2D2A SHF SHISA9 SHTN1 SIAE SIAH1 SIPA1 SIRPG SIT1 SLAMF6 SLAMF7 SLC19A2 SLC22A17 SLC25A53 SLC26A11 SLC2A4RG SLC2A8 SLC31A1 SLC35C1 SLC35F2 SLC44A5 SLC4A10 SLC5A2 SLC7A6OS SLC9A9 SMIM1 SMPD1 SNRPN SNTB2 SNURF SOX13 SOX8 SPATC1L SPDYA SPMIP4 SPN SPRED3 SPRYD3 SPSB1 SPSB2 SREK1 SRSF8 SSR2 ST6GAL1 ST8SIA1 STARD5 STAT4 STOM STRC STX1B SUFU SYNE1 SYNGR3 SYNRG SYT11 SYTL2 SYTL3 TAP1 TBC1D2B TBKBP1 TBX21 TCAF2 TCF7L2 TGFBR2 TGFBR3 THAP11 THAP7 TIGIT TINF2 TLCD3A TLE1 TLNRD1 TMCO4 TMEM120A TMEM187 TMEM216 TMEM45B TMEM53 TNFRSF21 TNFRSF9 TNFSF12 TNFSF14 TNFSF8 TNNT3 TOMM7 TOX2 TP53I11 TPST2 TRANK1 TRAPPC4 TRIM21 TRIM35 TRIM69 TRIR TRPM5 TSPAN5 TTC12 TTC38 TUSC2 TXNIP UBA7 UBXN1 UBXN10 USP11 USP28 VAMP5 VWA5A VWA7 WBP1L WDR1 WIPF1 WSB2 XCL1 XCL2 XKR8 XKRX YPEL1 YPEL4 ZBTB2 ZBTB32 ZBTB38 ZBTB4 ZBTB7B ZCCHC18 ZCCHC24 ZDHHC11 ZFHX3 ZFR2 ZHX2 ZMAT2 ZNF121 ZNF143 ZNF280C ZNF319 ZNF326 ZNF365 ZNF469 ZNF48 ZNF486 ZNF563 ZNF672 ZNF792 ZNF80 ZNF831 ZNF835 ZNF862 ZNG1F

Column: Table_S3.xlsx-Tabelle1-Table_S3
Caption: Table_S3 – Supplemental material for Anti-leukemic effect of CDK9 inhibition in T-cell prolymphocytic leukemia  Click here for additional data file
Genes (383): ACAP2 ADD3 ADIG ADPRM ADPRS ADRM1 AFG2B ALAS1 ALG2 AMACR ANKRD18A ARAP2 ARF6 ARHGAP15 ARHGAP17 ARL14EP ARRDC3 ASAP1 ASTE1 ATG16L1 B3GALT6 B3GNT2 BACH2 BBS10 BCL10 BCL6 BCLAF1 BIRC3 BLOC1S3 BRD2 BRIX1 BRPF1 BTG3 BUD13 BUD31 C11orf68 C14orf119 C3orf62 C7orf25 CBR1 CCDC142 CCDC174 CCDC59 CCDC71 CCR7 CCT5 CD44 CD53 CDC37L1 CDC42EP3 CDC42SE2 CDK8 CDKN1A CDKN1B CDKN2AIP CEBPG CEBPZ CELF1 CENATAC CHMP5 CHST11 CLASP2 CMAS CMSS1 CNPY3 COQ10B CR1 CRNKL1 CSRNP1 CSTF1 CSTF2T CWC15 CXCR4 CYREN CYTIP DDIT4 DDX20 DEGS1 DGCR8 DGKD DIPK2A DIS3 DNAJB9 DNTTIP2 DORIP1 DPM1 DTX3L DUSP5 DUSP6 DYRK1B EAPP EBLN2 EI24 EID3 EIF1AD EIF2S2 EIF3F ELF1 EMC6 ENPP2 EXOSC3 EXT1 F2RL1 F8A2 FABP5 FADD FANCF FASTKD4 FBXL14 FBXO48 FBXW7 FCHSD2 FEM1A FEM1B FOXO1 GADD45B GBP3 GCC1 GCH1 GGPS1 GLRX GORAB GPANK1 GPR132 GPR65 GRPEL2 GRWD1 GTF2E1 HARS2 HCCS HDDC2 HDHD3 HERPUD1 HIKESHI HIVEP2 HNRNPDL HOMEZ HSBP1 HSP90B1 HSPA13 IFI16 IFNGR2 IL10RA ILF2 IMP3 INPP5A INPP5D INTS12 IRF1 IWS1 JAGN1 KCTD18 KEAP1 KIAA1958 KLF6 KLHL21 KLHL9 LAP3 LPAR6 LRATD2 MAD2L1BP MAN2A1 MAP1S MAPRE2 MCAT MED17 MED31 MED7 METTL5 MIDN MIEF1 MLXIP MMADHC MPHOSPH10 MPLKIP MRFAP1 MRFAP1L1 MRM3 MRPL15 MRPL27 MRPL36 MRPL39 MRPL44 MRPL47 MRPS17 MRPS18A MRPS18B MRPS22 MRPS30 MS4A6A MSANTD4 MTHFD2 MTRES1 MTRFR MYC MYNN NCOA2 NCOA5 NDUFA10 NDUFAF4 NFKBIA NFKBIZ NGDN NIFK NIP7 NMI NOA1 NOAZFP NPM1 NSUN6 OGA PAIP1 PALB2 PCBP3 PCGF1 PCSK5 PDE4B PDIK1L PDS5B PEX11B PFKFB3 PHF13 PHF20L1 PIGC PIM1 PKP4 PLAA PLCL1 PLEKHF2 PLIN2 POLR1C POLR3C POP7 POU2F1 PPCS PPP1R10 PPP1R3B PPP1R8 PPP2CA PRDM1 PRDM4 PSMB5 PSMG4 PTGER4 PTGR3 PTPN4 PUS3 RAB43 RAB8B RABGGTB RAD21 RALGAPA2 RANBP6 RBM7 RCOR1 REV3L RIOK2 RNF139 RNF19B RNF25 RNF8 RP9 RPA4 RPF1 RPL5 RPL7A RPP14 RPP25L RPP38 RPS3A S1PR1 SBNO2 SDHAF2 SELL SERINC5 SERTAD1 SF3B4 SFT2D3 SGK1 SIAH2 SKI SLC19A2 SLC23A2 SLC25A26 SLC35B1 SLC38A2 SLC9B2 SLFN5 SLIRP SMAD7 SMIM12 SNX5 SOCS3 SPATA2 SRGN SRSF3 SRSF7 STK17A STX11 SURF4 TACO1 TAF15 TAP1 TBL2 TBPL1 TCAF2 TERF2IP TET3 TGIF1 THAP1 TIPARP TM2D3 TMEM39A TMEM70 TNFRSF1A TOE1 TOR1A TRA2B TRAF6 TRAK2 TRIM13 TRIM21 TSG101 TWF1 U2AF2 UBC UBE2H UBE2J2 UPP1 USP3 USP6NL UTP23 UTP25 VAPA VPS33A VPS8 WWP1 XBP1 XPR1 XRCC5 YARS1 YBX1 YRDC YTHDF2 YWHAG ZBTB20 ZBTB24 ZBTB49 ZBTB6 ZFAND5 ZFP36 ZFP36L2 ZFP62 ZFR ZHX1-C8orf76 ZNF12 ZNF174 ZNF189 ZNF200 ZNF217 ZNF234 ZNF253 ZNF256 ZNF302 ZNF304 ZNF383 ZNF394 ZNF436 ZNF461 ZNF543 ZNF549 ZNF551 ZNF570 ZNF574 ZNF605 ZNF613 ZNF622 ZNF623 ZNF649 ZNF776 ZNF816 ZNF830 ZSWIM1

Column: Table_S5.xlsx-down-reg-genespFC2_0_05-Unnamed_8
Caption: Table_S5 – Supplemental material for Anti-leukemic effect of CDK9 inhibition in T-cell prolymphocytic leukemia  Click here for additional data file
Genes (233): ADRM1 ALAS1 ARF6 ASF1A ATF4 ATP5MC3 ATXN2L AURKA BAG5 BCL6 BCLAF1 BLCAP BNIP1 BRD2 BTG3 BTN2A1 BUD31 CASP8 CCT5 CDC42EP3 CEBPG CEBPZ CETN3 CHD1L CHTOP CLPX CNPY3 COIL CREB3 CRKL CSTF1 CSTF2T CUL4A CYTH2 DDR1 DEGS1 DHX16 DHX8 DNAJA2 DNAJB12 DNAJC2 DNAJC7 DNTTIP2 DPF2 DPM1 DUSP14 DUSP6 EAPP EI24 EIF2B2 EIF2S2 EIF3F EIF4A2 EIF4EBP1 ELF1 ELOC EMG1 ERAL1 ERLIN1 ESD F2RL1 FABP5 FADD FH FLOT1 FOXO1 FRG1 GADD45B GEMIN2 GGPS1 GLRX GOSR2 GRB7 GTF2E1 HARS2 HBP1 HCCS HDAC2 HDDC2 HNRNPDL HNRNPF HNRNPK HSBP1 HSP90B1 HSPA13 HSPA5 HYOU1 IER2 IFNGR2 ILF2 INPP5D KEAP1 KLHL9 LONRF1 MACIR MCL1 MED7 MED8 METTL13 MIEF1 MMACHC MMP14 MOAP1 MPHOSPH10 MRFAP1L1 MRPL49 MRPS12 MRPS14 MRPS18B MSC MTHFD2 MTMR6 MYC NDUFC1 NFKBIA NGDN NME6 NOAZFP NPM1 OGA OGFR OSBP PAIP1 PCBP3 PCGF1 PCM1 PDCD2 PDS5B PEX11B PEX5 PFKFB3 PIGC PIM1 PLIN2 POGZ POLR1C POLR2D POLR3C POP7 PPP1R10 PPP2CA PRCC PRKAB1 PRKAR1A PSMB5 PSMC6 PSMD7 PTPN2 RABGGTB RABIF RAD21 RBM15B RCHY1 RNF139 RNF6 RPL5 RPP14 RPP38 RPS3A RSBN1 SCAMP3 SERINC5 SF3B4 SIAH1 SIAH2 SLC20A1 SLC25A44 SLC26A2 SLC35B1 SNRPA1 SNRPB2 SPATA2 SQSTM1 SRP19 SRSF1 SRSF3 SRSF7 STK17A SURF1 SYF2 TAF1 TAF15 TAF5 TAP1 TARDBP TBL2 TBPL1 TCERG1 TERF2IP TFRC TGIF1 TIAL1 TIMM17A TMEM11 TMEM115 TNFRSF1A TOB1 TOE1 TOR1A TRA2B TRAK2 TRIM13 TRIM26 TRIM27 TRIM32 TSFM TSG101 TWF1 TXNL1 U2AF2 UBC UMPS UQCRFS1 UTP3 VAPA VPS11 WDR82 WWP1 XBP1 XRCC5 YARS1 YARS2 YBX1 ZBTB35 ZFAND5 ZFP36L2 ZFPL1 ZFR ZNF143 ZNF189 ZNF217 ZNF24 ZNF253
